Source: Rummagene, which extracts columns of genes from supplementary tables. Genes are given as human symbols even where the study used another organism, and not in the table's order.

Genes (288): ACKR3, ACKR5, ADCYAP1R1, ADGRA1, ADGRA2, ADGRA3, ADGRD1, ADGRD2, ADGRF1, ADGRF3, ADGRF4, ADGRF5, ADGRG1, ADGRG2, ADGRG3, ADGRG5, ADGRG6, ADGRL4, ADORA1, ADORA2A, ADORA2B, ADORA3, ADRA1A, ADRA1B, ADRA1D, ADRA2A, ADRA2B, ADRA2C, ADRB1, ADRB2, ADRB3, AGTR1, AGTR2, APLNR, AVPR1A, AVPR1B, AVPR2, BRS3, C3AR1, C5AR1, C5AR2, CALCRL, CASR, CCKAR, CCKBR, CCR10, CCR2, CCR3, CCR4, CCR5, CCR6, CCR7, CCR8, CCRL2, CHRM1, CHRM2, CHRM3, CHRM4, CHRM5, CMKLR1, CMKLR2, CNR1, CNR2, CRHR1, CRHR2, CX3CR1, CXCR1, CXCR2, CXCR3, CXCR4, CXCR5, CXCR6, CYSLTR1, CYSLTR2, DRD1, DRD2, DRD3, DRD4, DRD5, EDNRA, EDNRB, F2R, F2RL2, F2RL3, FFAR4, FPR1, FPR2, FPR3, FSHR, GABBR1, GCGR, GHRHR, GHSR, GIPR, GLP1R, GLP2R, GNRHR, GPER1, GPR101, GPR119, GPR12, GPR132, GPR135, GPR141, GPR142, GPR143, GPR146, GPR148, GPR149, GPR15, GPR150, GPR151, GPR152, GPR153, GPR156, GPR157, GPR158, GPR160, GPR161, GPR162, GPR17, GPR171, GPR173, GPR174, GPR176, GPR18, GPR183, GPR19, GPR20, GPR21, GPR22, GPR25, GPR26, GPR27, GPR3, GPR31, GPR32, GPR34, GPR35, GPR37, GPR37L1, GPR39, GPR4, GPR45, GPR50, GPR52, GPR55, GPR6, GPR61, GPR62, GPR63, GPR65, GPR68, GPR75, GPR78, GPR82, GPR83, GPR84, GPR85, GPR87, GPR88, GPRC5A, GPRC5B, GPRC5C, GPRC5D, GPRC6A, GRM1, GRM4, GRM5, GRM6, GRM7, GRM8, GRPR, HRH1, HRH2, HRH3, HRH4, HTR1A, HTR1B, HTR1D, HTR1E, HTR1F, HTR2A, HTR2B, HTR4, HTR6, HTR7, LGALS1, LGALS3, LHCGR, LPAR1, LPAR2, LPAR4, LPAR5, LPAR6, LTB4R, MAS1, MAS1L, MC1R, MC2R, MC4R, MC5R, MLNR, MRGPRD, MRGPRE, MRGPRF, MRGPRG, MRGPRX1, MRGPRX2, MRGPRX3, MRGPRX4, MTNR1A, MTNR1B, NMBR, NMUR1, NMUR2, NPFFR1, NPFFR2, NPS, NPY1R, NPY2R, NPY4R, NPY5R, NTSR1, NTSR2, OPN3, OPN5, OPRD1, OPRK1, OPRL1, OPRM1, OXER1, OXGR1, OXTR, P2RY1, P2RY10, P2RY11, P2RY12, P2RY13, P2RY14, P2RY2, P2RY4, P2RY6, P2RY8, PRLH, PROK2, PTAFR, PTGDR, PTGDR2, PTGER1, PTGER2, PTGER3, PTGER4, PTGFR, PTGIR, PTH1R, PTH2R, QRFP, RXFP1, RXFP2, RXFP3, RXFP4, S1PR1, S1PR2, S1PR3, S1PR4, S1PR5, SCTR, SSTR1, SSTR2, SSTR3, SSTR4, SSTR5, SUCNR1, TAAR1, TAAR2, TAAR5, TAAR6, TAAR8, TAAR9, TACR1, TACR2, TACR3, TBXA2R, TSHR, UTS2R, VIPR1, VIPR2
Column: 42003_2022_4143_MOESM4_ESM.xlsx-PRESTO-Tango-Unnamed_1; 42003_2022_4143_MOESM4_ESM.xlsx-PRESTO-Tango-Unnamed_10
Caption: an important GPCR adaptor protein that mediates several receptor processes including signaling, desensitization, and trafficking3**1**  Supplementary Data 1

Paper: PMC9636434
